Gene lists read by software from the paper's tables and supplementary files (Rummagene). Names were converted to human gene symbols, whatever the organism studied; row order is not kept.

Genes (20): ATP6V0C BAG3 FOLR1 GABRG2 GJB1 GRM1 HCN1 IGHMBP2 KCNA2 NEXMIF NUS1 PDYN PMPCA PRKCG SCN1A SCN9A STUB1 SZT2 TDP2 TTBK2
Column: life-11-00361.nxml--Country
Caption: panels and WES have served as helpful tools for the diagnosis of AD ataxias (**Table 1**)  Variants associated with neurogenetic diseasesFranceGJB1MORC21Mfn2BAG3IGHMBP2mt-tRNAGermanyTTBK2PRKCGPDYNSTUB1STUB2PMPCATDP2GRM1BrazilKCNA2GABRG2SZT2NUS1SCN9ASCN1AHCN1ATP6V0CNEXMIFFOLR1

Paper: PMC8072598
